Gene lists read by software from the paper's tables and supplementary files (Rummagene). Names were converted to human gene symbols, whatever the organism studied; row order is not kept.

Genes (127): ACKR3 ACTB AGER AKT1 AKT2 ANXA1 ANXA2 ARPIN ATG7 AZU1 C1QA C3 C3AR1 C5AR1 CAMP CARD11 CASP1 CAT CCDC25 CCL2 CCL3 CCL4 CCL5 CD177 CD40LG CD44 CDH1 CFB CFP CFTR CLEC4E CLEC7A CTSC CTSG CXCL1 CXCL2 CXCL8 CXCR4 CYBB DDIT4 DECR1 DEFA3 DNASE1 ELANE ENO1 ENTPD4 EPCAM F2RL2 FCGR2B FGL2 FN1 GSDMD H2AX H3C14 HIF1A HMGB1 HRG HSPE1 IL17A IL33 IL33R IL36RN IL5 ILK IRAK4 IRF1 KDM6A KLF2 LAMP2 LDLR LPAR3 LYZ MAPK1 MAPK14 MAPK3 MAPK7 MCOLN3 MMP9 MNDA MPO MTOR MYD88 NFE2L2 NFIL3 NFKB1 NLRP3 NOX4 ORAI1 P2RX1 PADI4 PARVB PF4 PIK3CA PIK3CG PINK1 PKM PPARGC1A PROCR PRTN3 PTGER2 RIPK1 RIPK3 S100A12 S100A8 S100A9 S1PR2 SELP SGK1 SIGLEC14 SPP1 SRC STAT3 SUCNR1 SYK THBD TIMP1 TKT TLR2 TLR4 TLR7 TLR8 TLR9 TNF TNFAIP3 VIM WASL ZEB1
Column: 41598_2024_59464_MOESM2_ESM.docx-0-Gene_symbol

Genes (133): ACKR3 ACTB AGER AGTR2 AKT1 AKT2 ANXA1 ANXA2 ARPIN ATG7 AZU1 C1QA C3 C3AR1 C5AR1 CAMP CARD11 CASP1 CAT CCDC25 CCL2 CCL3 CCL4 CCL5 CD177 CD40LG CD44 CDH1 CFB CFP CFTR CLEC4E CLEC7A CTSC CTSG CXCL1 CXCL2 CXCL8 CXCR4 CYBB DDIT4 DECR1 DEFA3 DNM1L ELANE ENO1 ENTPD4 EPCAM F2RL2 FCGR2B FGL2 FN1 GSDMD H2AX H3C14 HIF1A HMGB1 HRG HSP90AA1 HSPE1 IL17A IL21 IL33 IL33R IL36RN IL5 ILK IRAK4 IRF1 KDM6A KLF2 LAMP2 LDLR LPAR3 LTF LYZ MAPK1 MAPK14 MAPK3 MCOLN3 MFN2 MMP9 MNDA MPO MTOR MYD88 NFE2L2 NFIL3 NFKB1 NLRP3 NOX4 ORAI1 P2RX1 PADI4 PARVB PF4 PIK3CA PIK3CG PINK1 PKM PPARGC1A PROCR PRTN3 PTGER2 RIPK1 RIPK3 ROS1 S100A12 S100A8 S100A9 S1PR2 SELP SGK1 SIGLEC14 SPP1 SRC STAT3 SUCNR1 SYK THBD TIMP1 TKT TLR2 TLR4 TLR7 TLR8 TLR9 TNF TNFAIP3 TWNK VIM WASL ZEB1
Column: 41598_2024_59464_MOESM2_ESM.docx-0-Ensembl

Genes (117): ACTB AGER AKT1 AKT2 ANXA1 ANXA2 ARPIN ATG7 AZU1 C1QA C3 C3AR1 C5AR1 CAMP CARD11 CASP1 CAT CCDC25 CCL2 CCL3 CCL4 CCL5 CD177 CD44 CDH1 CFB CFP CFTR CLEC4E CLEC7A CTSC CTSG CXCL1 CXCL2 CXCR4 CYBB DDIT4 DEFA3 DNASE1 ELANE ENO1 ENTPD4 EPCAM F2RL2 FCGR2B FGL2 FN1 GSDMD HIF1A HMGB1 HRG HSPE1 IL33 IL33R IL5 ILK IRAK4 IRF1 KDM6A KLF2 LDLR LPAR3 LYZ MAPK1 MAPK14 MAPK3 MCOLN3 MMP9 MNDA MPO MTOR MYD88 NFE2L2 NFIL3 NFKB1 NLRP3 NOX4 ORAI1 P2RX1 PADI4 PARVB PF4 PIK3CA PIK3CG PINK1 PKM PPARGC1A PROCR PRTN3 PTGER2 RIPK1 RIPK3 S100A12 S100A8 S100A9 S1PR2 SELP SGK1 SIGLEC14 SPP1 SRC STAT3 SUCNR1 SYK THBD TIMP1 TKT TLR2 TLR4 TLR7 TLR8 TLR9 TNF TNFAIP3 VIM WASL ZEB1
Column: 41598_2024_59464_MOESM3_ESM.xlsx-Table_S2-Table_S2_27_NRGs_as_significantly_prognostic_for_AML_patients

Paper: PMC11032381
